Paper: PMC4968440
Gene lists read by software from the paper's tables and supplementary files (Rummagene). Names were converted to human gene symbols, whatever the organism studied; row order is not kept.

Column: 12263_2016_537_MOESM7_ESM.docx-0-Gene_Symbol
Genes (21): AGPS ANXA5 BIN3 CAMSAP2 CHSY3 GNA12 HIF1A HIGD2A LMCD1 NAP1L1 NDUFB11 NOTCH1 PPP2R5E PRKAR1A PTEN SCD SMS STAT3 TSC2 UCP2 WASHC1

Column: 12263_2016_537_MOESM12_ESM.docx-0-1
Genes (17): AGPS ANXA5 BIN3 CAMSAP2 CHSY3 GNA12 HIF1A LMCD1 NAP1L1 NDUFB11 PPP2R5E PRKAR1A PTEN STAT3 TSC2 UCP2 WASHC1

Column: 12263_2016_537_MOESM3_ESM.docx-0-Gene
Genes (11): ACTB CAMSAP2 GAPDH HIGD2A HPRT1 HSP90AB1 NAP1L1 NOTCH1 PPP2R5E TSC2 UCP2

Column: 12263_2016_537_MOESM6_ESM.docx-0-Gene_Symbol
Genes (112): ACTB AGPS AKR1C3 ALG3 ALMS1 ANG ANXA5 ARL4A BAG3 BIN3 BLCAP BLOC1S5 BSPRY C12orf76 C1orf52 CA5B CAMK2N1 CAMSAP2 CDK6 CEACAM1 CHRNA7 CHSY3 CRABP2 CRBN DCLRE1C DHRS3 FAM120C FANCD2 FTH1 GFRA1 GLIS2 GNA12 GSR GSTM1 GSTM3 GTPBP2 HIF1A HIGD2A HMOX1 HNRNPA3 HSP90B1 IRF7 KIAA0513 LCP1 LMCD1 MAT2A MSH2 MT1B MT1E MT1X MTHFD2 MYB MYLIP MYRIP NAE1 NAP1L1 NASP NDRG1 NDUFB11 NEU1 NOTCH1 OXR1 PAFAH1B1 PCDH9 PCLAF PEDS1 PELI3 PGR PITRM1 PLCB1 PPM1K PPP1R3C PPP2R2A PPP2R5E PRIM2 PRKAR1A PRXL2B PTEN PTMA PTPN14 PWP1 RAB29 RAB39B RASA3 RIOK2 RTN4R S100P SERPINA3 SERTAD4 SKA2 SLC39A8 SLC9A1 SMC1A SMN1 SMS SQSTM1 SREBF1 STAT3 STAT5B STRAP SUMO2 TBC1D9 TNFRSF21 TP53INP1 TRPS1 TSC2 TUBB3 UCP2 USP18 VCPIP1 WASHC1 ZNG1E
